Paper: PMC12666992 (part 2 of 3)
Source: Rummagene, which extracts columns of genes from supplementary tables. Genes are given as human symbols even where the study used another organism, and not in the table's order.

Column: GLIA-74-0-s003.xlsx-TABLE_S7-Unnamed_8
Genes (1184): AAK1, AASDH, ABCA7, ABCB5, ABCC5, ABHD17A, ABHD3, ABHD6, ABHD8, ABI3, ABR, ACAA1, ACBD4, ACE, ACP6, ACSF2, ACSF3, ACSS1, ACTR1A, ACVR2B, ADA, ADA2, ADAM10, ADAM8, ADAM9, ADAP1, ADARB1, ADAT3, ADCY6, ADCY7, ADD1, ADD3, ADGRB1, ADM, ADNP, AGAP3, AGO4, AGPAT2, AGPAT4, AGTPBP1, AHSA1, AIF1, AIFM2, ALAD, ALDH1A1, ALDH9A1, ALDOC, ALS2, AMDHD2, ANG, ANKH, ANKRD10, ANKRD12, ANKRD13D, ANKRD27, ANKS1A, ANOS1, ANXA6, AP1B1, AP2A2, AP2B1, AP2M1, APBB1IP, APLP2, APMAP, APP, ARFGAP1, ARG2, ARGLU1, ARHGAP27, ARHGAP30, ARHGAP35, ARHGAP4, ARHGAP9, ARHGDIA, ARHGEF10L, ARHGEF6, ARID3A, ARID5A, ARL4C, ARL8A, ARMCX1, ARNT, ARRDC2, ARVCF, ATOSB, ATP11A, ATP13A2, ATP6V0A1, ATP6V1F, ATP8B1, ATP9B, ATRN, AUP1, B3GALT4, B3GNT5, B3GNT7, B4GALT4, BAD, BAG5, BANP, BBS5, BBS9, BCAS3, BCL2L1, BCL7B, BCORL1, BEX4, BLNK, BLVRA, BLVRB, BMF, BMP2K, BNC2, BNIP3, BORCS6, BRD3, BSG, BST1, BTBD2, BTD, BTG1, C12orf76, C19orf47, C1orf162, C2, C20orf96, C3AR1, C5AR1, C9orf72, CABIN1, CACFD1, CALM3, CAMK2G, CAMTA2, CAP1, CAPG, CAPN1, CARD6, CASP10, CBX7, CC2D1A, CCDC106, CCDC18, CCDC32, CCDC69, CCDC88B, CCDC88C, CCDC97, CCDC9B, CCM2, CCR5, CD163, CD163L1, CD180, CD2AP, CD300A, CD300LF, CD37, CD74, CD84, CD99L2, CDCA4, CDK10, CDK2AP2, CDK9, CDYL2, CELF2, CELSR2, CEMIP2, CEP170, CERK, CERT1, CFD, CHD6, CHD8, CHDH, CHFR, CHID1, CHKA, CHMP1A, CHMP6, CHPF2, CHST14, CHST7, CIITA, CLASP1, CLCN6, CLCN7, CLK3, CLTCL1, CMTR2, CNEP1R1, CNNM3, CNNM4, CNOT1, CNOT2, CNPY3, CNTROB, COG4, COLQ, COMMD5, COMMD9, CORO1B, CPEB3, CPNE1, CPNE2, CPQ, CPSF1, CPVL, CR1, CREB3L2, CREBRF, CRLF3, CRTAP, CRTC3, CRYL1, CSF3R, CSNK1D, CSNK1E, CTBP1, CTBP2, CTC1, CTDSP1, CTDSP2, CTIF, CTR9, CTSA, CTSB, CTSD, CTSL, CTSZ, CUEDC1, CUL1, CUL9, CWF19L2, CXCR4, CYTH1, CYTH2, CYTH3, DAAM1, DAGLB, DAPK1, DAZAP2, DBP, DCAF6, DCAF7, DCBLD1, DCP2, DCPH1, DCUN1D4, DDHD1, DDX23, DEDD2, DEF8, DEGS1, DELE1, DENND10, DENND1A, DENND2D, DENND3, DFFA, DHCR7, DHRS1, DIDO1, DIS3L2, DNAAF9, DNAJA4, DNAJB1, DNAJC1, DNAJC9, DNASE1, DNASE1L1, DNM2, DNMT3A, DOCK10, DOCK2, DOK2, DOK3, DOP1A, DOP1B, DPP7, DRAM1, DUSP18, DUSP22, DUSP3, DVL2, DVL3, DYRK1B, DYSF, EAF1, ECM1, EEIG1, EEIG2, EGFL7, EHMT2, EIF2AK1, EIF4A1, EIF4E2, EIF4EBP2, ELF4, ELK3, ELL, ELMOD3, ELP1, EMC9, EMILIN2, EML2, EML3, EMP1, EMP3, EMSY, ENG, ENOSF1, ENTPD6, EP300, EPAS1, EPG5, EPHB2, EPHX1, EPN1, EPOR, ERGIC3, ERRFI1, ETV5, EVI5L, EXD3, EXOC3, EXOC6B, EXOC7, EXOSC10, EXT2, EXTL3, EZH1, F13A1, FAM111A, FAM117A, FAM131A, FAM222B, FAM53B, FAM53C, FAXDC2, FCGR1A, FCGR2A, FCGRT, FCHSD1, FCHSD2, FES, FGD4, FIZ1, FKBP15, FKBP9, FLI1, FLII, FLYWCH1, FMN1, FMNL1, FN3K, FNBP1, FNDC3B, FPR1, FPR3, FRMD4A, FRS2, FRYL, FUBP3, FUCA1, FXYD6, FYCO1, FZD2, FZD5, FZR1, GAA, GAB1, GAB2, GABBR1, GABPB2, GAL3ST4, GALC, GALNT10, GALNT6, GANAB, GAPVD1, GAS6, GBA1, GCNT1, GFRA2, GGA1, GGA2, GHDC, GIGYF1, GIMAP1, GIMAP5, GLB1, GLCCI1, GLG1, GLI4, GLMP, GLRX, GLYCTK, GNAI2, GNB2, GNPDA1, GNPTAB, GOLGA5, GOSR2, GPBAR1, GPI, GPR157, GPR161, GPR34, GPRIN3, GPS1, GRAMD1B, GRAMD4, GRB2, GRK2, GSDMA, GUK1, GUSB, GZF1, HBP1, HDAC5, HEBP2, HECTD3, HECTD4, HERPUD2, HEXA, HFE, HIF1A, HIPK1, HIPK2, HK1, HLA-B, HLA-C, HLA-DMA, HLA-DOA, HLA-DPA1, HLA-DPB1, HLA-DQB1, HLA-DQB2, HLA-DRA, HLA-DRB1, HLA-DRB5, HMBOX1, HMOX1, HNMT, HP1BP3, HPCAL1, HPSE, HRH2, HS1BP3, HS3ST1, HSF4, HSP90B1, HSPA6, HTRA1, HYCC1, ID3, IER5L, IFI30, IFI6, IFITM10, IFNGR1, IGFBP4, IKZF1, IL10, IL12RB1, IL17RB, ILK, ING1, INPP4A, INPP5A, INPPL1, INTS1, INTS4, INVS, IQCE, IQGAP1, IQGAP2, IQSEC1, IRAG2, IRAK1, IRAK3, IRF2BP2, ITGA4, ITGB5, ITGB7, JDP2, JOSD1, JRK, KANSL1, KATNBL1, KATNIP, KCNA3, KCTD11, KCTD12, KCTD21, KDELR1, KDELR2, KDM3A, KDM4B, KDM5A, KDM5C, KDM5D, KHNYN, KIAA0319, KIAA0319L, KIAA0513, KIDINS220, KIF13B, KIF16B, KIF21B, KIF27, KIF3C, KLC4, KLF13, KLF2, KLF3, KLF7, KLHDC3, KLHDC8B, KLHL25, KMT2C, LACC1, LAIR1, LAMA3, LAMB2, LAMC1, LAMP1, LAPTM4A, LATS1, LDLRAD3, LDLRAD4, LEMD2, LGALS12, LGMN, LGR4, LHFPL2, LHPP, LILRA5, LILRA6, LILRB3, LILRB5, LIMD1, LMAN2L, LMBR1L, LMO2, LPAR2, LPIN2, LRP1, LRRC3, LRRC37B, LRRC45, LSM14B, LTB4R, LY86, LYAR, LZTS2, LZTS3, MACF1, MAEA, MAF, MAFB, MAGED2, MAML2, MAML3, MAN2A2, MAN2B1, MAN2B2, MAP2K1, MAP2K6, MAP3K1, MAPK3, MAPK7, MAPRE3, MARCO, MAST3, MAU2, MAZ, MBD4, MCEMP1, MCOLN1, MCUB, MED1, MED22, MED25, MED28, MEF2C, MEFV, MERTK, METRNL, METTL26, MFAP1, MFSD11, MGAT4A, MGLL, MICA, MIDEAS, MIF4GD, MINDY2, MKNK1, MLLT1, MMP2, MNT, MOB3A, MOSPD3, MPI, MPP1, MRO, MROH6, MS4A14, MS4A4A, MS4A6A, MS4A7, MSR1, MT-CYB, MT-ND5, MTA2, MTCH1, MTHFR, MTMR3, MTMR4, MVB12A, MXD4, MYADM, MYD88, MYL6B, MYO10, MYO1G, MYO5A, MYO7A, MYO9B, NAGA, NAIP, NANS, NAP1L4, NCF4, NCK2, NCKAP5L, NCOA2, NCOA5, NDE1, NDRG3, NDST1, NDUFAF3, NEB, NEK8, NELFB, NEU1, NHERF1, NHS, NHSL1, NID1, NIPAL3, NISCH, NKTR, NLGN2, NLRP12, NME4, NMRAL1, NMRK1, NOD1, NOTCH1, NOTCH2, NPL, NR2C2, NRBP1, NRBP2, NRP1, NT5C2, NT5DC2, NUCB1, NUCB2, NUP85, OAF, OCRL, ORAI2, OS9, OSBP, OSBPL1A, OSBPL5, OSGEP, OSGIN1, OSTF1, OTUB1, OTULINL, P2RY11, P2RY13, P4HA2, P4HB, PACS2, PAK4, PALM2AKAP2, PAM, PANK4, PAPSS2, PAQR4, PARP15, PAX8, PBXIP1, PCBP1, PCCA, PCED1A, PCED1B, PCGF3, PCYT2, PDE6D, PDGFC, PDK2, PDPK1, PELI3, PFKFB2, PGAP6, PGM3, PHC3, PHF1, PHF12, PHF19, PHF2, PHF23, PHYKPL, PI4K2A, PI4KA, PICK1, PIGQ, PIGS, PIGT, PIK3CD, PIK3IP1, PIK3R5, PIP4K2C, PIP5K1C, PITPNM1, PKIA, PKN1, PLB1, PLCB3, PLCG2, PLD3, PLEC, PLEKHG2, PLEKHH3, PLEKHM1, PLOD1, PLXND1, PMP22, PNPLA6, POLL, POR, POU2F1, PPARA, PPFIA1, PPFIBP2, PPM1L, PPP1R26, PPP1R37, PPP1R3B, PPP2R5B, PRDM2, PRELID3A, PREX1, PRMT2, PRNP, PROCA1, PROSER3, PRR5, PRRC2A, PRUNE2, PSMD3, PSTK, PTK2B, PTOV1, PTPN23, PTPN9, PTPRM, PTPRO, PTX3, PUM1, PUS7L, PYGL, QDPR, QPRT, QSER1, R3HCC1L, R3HDM4, RAB11FIP5, RAB20, RAB3IL1, RAB42, RAB5B, RAB5C, RAB8B, RAB9A, RABAC1, RABGAP1, RABGAP1L, RABL2A, RAPH1, RASA3, RASGRP4, RASSF1, RASSF2, RBM4B, RBM5, RBMS2, RBP1, RBSN, RCSD1, REEP4, RELCH, RENBP, RERE, REV3L, RFLNB, RGL1, RGL2, RHBDD2, RHOBTB1, RHOG, RHOT2, RIC8B, RIN2, RIN3, RIPOR1, RITA1, RLF, RMND1, RNASE1, RNF111, RNF123, RNF141, RNF169, RNF185, RNF216, RNF25, RNF40, RPA1, RPN2, RREB1, RTL10, RUNDC1, RXRA, S100A10, S100A11, SAP130, SAR1A, SASH1, SASH3, SATB1, SCAMP4, SCAP, SCRN2, SDC3, SDCCAG8, SEC14L1, SEC24C, SEC61A1, SELENOP, SELENOS, SENP1, SENP3, SEPTIN3, SEPTIN8, SERINC2, SERPINB6, SETD2, SETX, SFXN2, SFXN3, SGMS1, SGPP1, SGSH, SGSM2, SH2B3, SH3GL1, SH3GLB2, SH3KBP1, SHARPIN, SIGIRR, SIGLEC11, SIGLEC16, SIRAL1, SIRAL2, SIRPB1, SIRT1, SIRT2, SKI, SLA, SLC12A4, SLC12A5, SLC16A10, SLC16A5, SLC17A7, SLC22A15, SLC22A5, SLC25A1, SLC25A19, SLC27A1, SLC27A4, SLC29A3, SLC2A4RG, SLC2A5, SLC2A8, SLC2A9, SLC35C1, SLC35F6, SLC36A1, SLC37A1, SLC37A4, SLC38A7, SLC41A1, SLC41A3, SLC46A1, SLC4A2, SLC67A1, SLC68A1, SLC7A7, SLC9A6, SLCO2B1, SLIT3, SLX4, SMAD6, SMARCC2, SMCR8, SMG5, SMOX, SNAP29, SNAPC3, SNN, SNTB1, SNTB2, SNUPN, SNX19, SNX2, SNX29, SNX33, SNX8, SON, SORBS3, SORL1, SOX12, SPATA2L, SPIN3, SPINT2, SPSB3, SRGAP2C, SRGAP3, SRPK2, SRSF7, SSH3, SSTR2, ST3GAL1, ST6GAL1, STAB1, STAC, STARD13, STARD3, STAU1, STAU2, STEAP1B, STING1, STK11, STK16, STK32B, STON2, STRIP2, STRN4, STX3, STX4, STXBP2, SUSD1, SWAP70, SYNE1, SYNE3, TAF1C, TAF6L, TAGAP, TANC2, TAOK2, TBC1D13, TBC1D14, TBC1D20, TBC1D9B, TBXAS1, TCEAL3, TCEAL9, TCF12, TCF3, TEC, TECPR1, TECPR2, TEPSIN, TERF2, TESK1, TET3, TFE3, TGDS, TGFBI, TGFBR2, THBD, TIMP2, TLE3, TLR4, TMBIM1, TMC6, TMCO6, TMEM106C, TMEM127, TMEM140, TMEM150A, TMEM158, TMEM176B, TMEM184B, TMEM184C, TMEM236, TMEM248, TMEM255B, TMEM259, TMEM51, TMEM63A, TMEM63B, TMEM71, TMEM86A, TMEM87B, TMEM94, TMOD2, TMPPE, TNFAIP1, TNFRSF1B, TNFSF12, TNRC18, TOM1, TOP3B, TOR2A, TOR4A, TPCN2, TPD52L2, TPP1, TPRA1, TRAF5, TRAPPC9, TREM2, TRERF1, TRIM37, TRIM62, TRIO, TRPM2, TRPS1, TRPV2, TRPV4, TSNARE1, TSPAN14, TSPAN15, TSPAN4, TSPYL1, TTBK2, TTC21B, TTC23, TTC31, TTYH3, TUBGCP2, TUG1, TULP3, TUT4, TYROBP, UAP1L1, UBA1, UBAC2, UBAP1L, UBAP2L, UBASH3B, UBE2H, UBE4B, UBN1, UBXN11, UCKL1, ULK1, UNC45A, UROD, USF3, USP20, USP35, USP54, VAC14, VAV3, VEGFA, VEGFB, VEZF1, VGLL4, VPS18, VPS26C, VPS35L, VPS39, VPS53, VPS8, VWA5A, WAS, WASF1, WASF2, WASHC2C, WBP1L, WDFY3, WDHD1, WDR11, WDR13, WDR33, WDR37, WDR7, WDR81, WDR91, WDTC1, WIPF1, WIPF2, WIPI1, WRAP73, WSB1, XAB2, XPNPEP3, XRCC1, XYLT2, YIF1B, YIPF3, YIPF5, YPEL3, YTHDF1, ZBED4, ZBTB18, ZBTB34, ZBTB38, ZBTB4, ZBTB40, ZC3H3, ZCCHC14, ZDHHC16, ZDHHC2, ZER1, ZFP36L1, ZFP36L2, ZFP90, ZFYVE1, ZFYVE26, ZFYVE28, ZHX2, ZMIZ1, ZNF133, ZNF142, ZNF154, ZNF185, ZNF197, ZNF205, ZNF211, ZNF254, ZNF292, ZNF331, ZNF33A, ZNF346, ZNF384, ZNF395, ZNF438, ZNF440, ZNF461, ZNF480, ZNF503, ZNF513, ZNF516, ZNF518B, ZNF548, ZNF561, ZNF579, ZNF592, ZNF598, ZNF646, ZNF655, ZNF69, ZNF71, ZNF710, ZNF764, ZRSR2, ZSCAN12, ZSCAN21, ZSWIM6, ZSWIM8, ZZEF1

Column: GLIA-74-0-s003.xlsx-TABLE_S7-Unnamed_9
Genes (159): ABCC1, ACSL4, ADAM19, AGPAT1, AJM1, ALDH16A1, APIP, ARHGAP10, ARHGDIB, ARL3, ARPC1B, ASPHD1, ATOX1, ATP6V1E1, AURKA, B4GALT3, BAZ1A, BCL10, C1QTNF1, CASC3, CCDC9, CCL17, CEP120, COX14, CREB1, CROCC, CSF1, CYP27B1, DCAF16, DHX35, DHX37, DKK2, DNAJB12, DNAJC11, DPYSL2, DYNLL1, EID1, ELOVL5, ERAL1, ETV6, EYA3, F3, FAM120C, FAM135B, FBXO31, FSCN1, GARIN1A, GOLGA7, H4C3, HAAO, HARS2, HDAC9, HEMK1, HEXIM1, HIVEP3, HNRNPK, IDH3G, IDS, JUNB, KLHL26, LAP3, LCOR, LEO1, LILRA1, LRP8, LTB, MADD, MAPKAPK2, MAST4, MBTPS2, MID1IP1, MPHOSPH8, MRPL14, MTRES1, MTX1, MYL5, NDRG1, NR1H3, NUMB, NVL, OCSTAMP, ORC5, PABPN1, PAK1IP1, PATL2, PCCB, PDE2A, PGD, PIP5K1A, POLA2, POLD2, POLK, POLR2J2, POLR3D, PRKAR2B, PRKCD, PRR3, PSD3, PSMA6, PSMB1, PSMB4, PSMD11, PSME1, PSPC1, PTPRA, PYM1, RABEP1, RAI1, RASA1, RELT, RIGI, RIOX2, RNF121, RNF6, RNPEP, RPF2, RPL39, RPUSD2, RRP7A, RTL8C, RWDD4, SBDS, SBNO2, SCAMP3, SECISBP2L, SELENOK, SIGLEC7, SLC30A1, SLFN5, SLITRK4, SMAD1, SNRPD1, SPAG5, SPATS2, SPIDR, SQLE, SRI, SSR4, ST8SIA4, STAMBP, TAP2, TIMM44, TMEM132A, TNFSF10, TUBA1A, TUT1, UNC50, VAMP1, WDR4, WHAMM, XTBD1, YTHDC1, ZC3HAV1, ZCCHC2, ZMYND19, ZNF383, ZNF587B, ZNF619, ZNF737

Column: GLIA-74-0-s003.xlsx-TABLE_S7-Unnamed_10
Genes (207): ABHD4, ACBD5, ACCS, ADH5, AFF1, APH1B, ASIC1, ATPSCKMT, BBLN, BCL2L2, BIRC6, BIRC7, BLTP1, BRPF3, C5orf24, C6orf89, CABIN1, CADM1, CAMK2D, CASD1, CASP2, CCDC149, CD151, CDC42BPB, CDK4, CEP162, CHD2, CITED2, CIZ1, CLIP2, CLPTM1, CLTC, CMTM7, CORO2A, CPT1A, CSTB, CTNNA1, CYB561, CYBRD1, DAPK3, DDIT3, DDR1, DHX38, DLG5, DNASE2, DNMBP, DPM2, DTNBP1, DYNC1H1, DYRK4, ELOVL1, EPHB6, ERP29, ETV3, EXOC2, FAM13A, FAM78A, FBN2, FECH, FOXO4, FURIN, GAS7, GDE1, GNA11, GPNMB, GPR183, GRN, HACL2, HAMP, HDAC11, HEATR5A, HEG1, HGF, HGSNAT, HLA-DMB, HS6ST1, HTT, IFT54, IGF2R, IP6K1, ITSN2, JAKMIP2, JUN, KANK2, KCTD2, KIAA2013, KIF13A, KIF1C, KIFC2, KLHL30, KLHL36, KXD1, LANCL1, LAPTM5, LGALS8, LMAN1, LRPAP1, LYSMD4, MAP1LC3B, MAP3K6, MARCHF8, MAST2, MATCAP1, MCFD2, MEX3D, MTG2, NBPF1, NCEH1, NCKAP1L, NCSTN, NOXA1, NRIP1, NT5C3B, NUDT9, NUMBL, ORMDL3, OSBPL2, OTUD1, PAPOLG, PBX3, PCM1, PCSK6, PDIA6, PDXK, PKP4, PLD1, PLEKHM2, PLXNC1, POLR2J, PON2, PPWD1, PTPN22, RAB36, RAE1, RASGRP3, RDH11, RNF10, RPN1, SCAMP2, SCARB2, SEC24A, SEPHS2, SH3RF3, SIPA1L2, SLC37A2, SLC47A1, SLC61A1, SLFN11, SLTM, SMG7, SNX12, SORD, SPPL3, STAM, STK25, STK35, STK38, STRIP1, STX10, SUPT20H, SYS1, TAB2, TBC1D12, TBC1D8, TDRD9, TFPT, THAP3, TIRAP, TMC8, TMEM245, TMEM268, TMEM37, TNFRSF14, TOPBP1, TPRG1L, TRIP12, TRMT1, TRNAU1AP, TTLL4, TYW1, UBE2F, UBP1, UNC13B, UNC5B, UPF1, USP31, USP34, VCAN, VPS16, WDR45B, WDR6, WDSUB1, YLPM1, ZDHHC4, ZFHX3, ZFTRAF1, ZNF224, ZNF236, ZNF417, ZNF484, ZNF528, ZNF543, ZNF552, ZNF618, ZNF701, ZNF76, ZNF865

Column: GLIA-74-0-s003.xlsx-TABLE_S7-Unnamed_11
Genes (348): AARS2, ABTB2, ADAMDEC1, ADAT1, ADGRE2, AFDN, ALKBH2, ALOX15B, ALPK1, AMPD2, ANKRD22, ANKRD40, ANP32B, APOBEC3F, APOL1, APOL3, ARFGAP3, ARHGAP22, ARHGEF17, ARL16, ARRDC3, ASL, ATAD3B, ATG4B, ATP6V1G1, BBS4, BCAR3, BCR, BMERB1, BMS1, BRF2, BTBD10, BYSL, C1S, C1orf122, CA12, CAPN3, CARD9, CBX6, CCDC159, CCDC25, CCDC57, CCDC86, CCL24, CCND1, CCNE2, CCT3, CD38, CD40, CD44, CD80, CD82, CDK18, CEP164, CHCHD4, CKAP4, CLEC10A, CLEC4E, CLNS1A, CLPB, CLUH, CMPK2, CMTR1, CNOT12, CNTLN, COG3, COL24A1, CPSF6, CPT2, CRAMP1, CSRNP1, CST7, CSTF2T, CTSH, CWC27, DDX27, DDX60, DDX60L, DECR2, DENND6B, DESI1, DHX58, DNAJA3, DNAJC7, DRG1, DTX3L, EIF2AK2, EIF3A, ENOX2, EOLA1, EPSTI1, ERG28, ESCO1, ESF1, ESRRA, ETHE1, EVL, EXOSC2, EXOSC9, EXT1, FAF1, FAF2, FAHD1, FAM177A1, FAN1, FARP2, FBL, FBXL18, FBXL6, FBXO6, FCAR, FCGR2B, FERMT3, FIGNL1, FSD1L, FUS, GBP1, GCDH, GLRX5, GPHN, GSK3A, GTF2H1, GTF3C4, GTPBP4, GUCY1B1, GZMB, HAUS4, HDAC2, HERC6, HEXD, HMGN4, HNRNPA1, HSD17B10, HSPG2, ICE1, IFI44, IFI44L, IFIT1, IFIT2, IFIT3, IGSF8, IL15RA, IL18, IL1B, IL2RG, ILRUN, INPP5B, INPP5D, INTS14, IPPK, IRF7, IRGQ, ISG15, ITGAL, ITGAX, ITPR3, JAK3, JUND, KLHL11, KMT5B, LAMA5, LAMP3, LARP1B, LETMD1, LGALS9, LPAR1, LRIG1, LTBP3, MAK16, MAMLD1, MAP3K7, MARCKSL1, MCTP1, MDN1, METTL16, METTL2A, MFSD2A, MGME1, MICALL2, MINK1, MRPL17, MRPL27, MRPL4, MRPL57, MRPS11, MRPS2, MRRF, MUL1, MX1, MX2, MYCL, NAT10, NDUFA9, NDUFS2, NEURL4, NFAM1, NFKBIZ, NFYC, NIFK, NMNAT1, NOL6, NOL7, NOL8, NOM1, NPM3, NR2F6, NSMCE1, NUCLEOLIN, NUDT19, NUP42, NUP98, OAS2, OAS3, OBSCN, OPHN1, OTUD6B, PAPLN, PARP10, PARP14, PARP9, PDCD5, PELP1, PER2, PHF20, PHF8, PHKG2, PIF1, PKD2, PLAGL1, PLEKHO1, PLXNB2, PML, PNN, PNPT1, POLR1B, POU2F2, PPIC, PPP1R18, PRMT1, PRPF40A, PRPF6, PSMA5, PSMB2, PSMB8, PSMD13, PTGIR, PTMA, PTPRC, PTPRE, PUM3, RAB13, RAD23A, RANGAP1, RARS2, RCN1, RILPL1, RILPL2, RIPK1, RNF138, RPL27, RPL35, RPS24, RSAD2, RSRC2, SART3, SCO1, SCYL3, SDHA, SERPINA1, SF3B3, SFXN4, SH3PXD2B, SHOX2, SHQ1, SIGLEC10, SLAMF1, SLAMF7, SLC25A22, SLC25A29, SLC60A2, SLMAP, SLX4IP, SMPD4, SNX14, SNX20, SP110, SPTAN1, SRF, SRM, SRP68, ST3GAL3, ST3GAL5, ST7L, STAT2, STAT6, STOM, STX16, TAF10, TAPBP, TASOR2, TBC1D1, TBL2, TCERG1, TFB2M, THEMIS2, TIMM22, TLE4, TLK2, TMA7, TMEM129, TMEM167B, TMEM250, TMEM69, TMPO, TNFSF15, TNS2, TPM4, TRIM39, TRUB2, TSR1, TTC5, TTLL12, TUBG1, UBE2I, UBR2, UMPS, USP13, WDR3, WDR70, WDR73, WIZ, XAF1, XPNPEP1, ZBTB2, ZC3H15, ZFP62, ZKSCAN1, ZMYND15, ZNF100, ZNF107, ZNF26, ZNF304, ZNF326, ZNF43, ZNFX1, ZNG1B, ZPR1, ZSCAN29

Column: GLIA-74-0-s003.xlsx-TABLE_S7-Unnamed_12
Genes (127): ACP2, ACSL1, ADAMTS14, ADCK2, AK4, ALKBH1, ANKDD1A, ARID4B, ATF6, ATN1, B4GALT1, C19orf25, CBLL1, CCDC102B, CCDC17, CCM2L, CENATAC, CHD4, CHSY1, CISH, CKAP2L, CKAP5, CLN3, CTNNBL1, DAPP1, DBT, DDX39B, DGKA, DHX34, DTX2, E2F4, ECD, EIPR1, EXOG, FBH1, FBXO25, FCER1G, FCGR2C, FCHO1, FKTN, GGT7, GLT1D1, GPSM3, HIVEP1, IL6ST, ISG20, KANK1, KCNMB1, KCTD13, LBR, LGI2, LMTK2, LRCH3, MAOA, MARCHF1, MARK2, MEI1, MFSD6L, MIA3, MMP14, MSL3, MYPOP, MYSM1, MZF1, N4BP1, NAPEPLD, NECTIN2, NFAT5, NINJ1, NSMF, NXF1, OLR1, PCMTD2, PHACTR4, PKNOX1, PNKD, PNKP, POLR3C, PPP3CC, PPP6R2, PRICKLE3, PSMB10, RABGGTA, RFFL, RNF19B, RRAS, RTCA, RTEL1, SEC31B, SIRT6, SLC25A28, SLC9A9, SMAD3, SPATC1, SPHK2, SPI1, SPTBN5, TAF5L, TARS2, TCF7L2, TCP11L1, TERF1, TFG, TICAM1, TIMP1, TLNRD1, TMEM119, TMEM150B, TMEM165, TMUB1, TRIM21, TRIM69, TUBGCP3, TWSG1, UGP2, USB1, USP42, UVSSA, VMO1, VPS13B, VSIR, ZMAT5, ZNF333, ZNF468, ZNF675, ZNF782, ZSWIM1

Column: GLIA-74-0-s003.xlsx-TABLE_S7-Unnamed_13
Genes (128): AAAS, ACD, ACOT11, AKIRIN2, ALDH6A1, ALG10B, ANP32A, ATG2A, ATXN7L1, BCL6, BIN3, BRD1, C19orf38, C19orf53, CANT1, CASP9, CD72, CEP95, CHAMP1, CHST15, CIPC, CNNM2, CRACR2A, CRAT, CREBZF, CRYBG3, CTDSPL2, CYTIP, DLL1, DTYMK, EGLN2, EIF2AK4, ENTPD7, ERN1, FOXP1, GFOD1, GIMAP2, GLYR1, GPR65, H2AZ2, H6PD, HAGH, HIRA, HMGXB4, HSF2, IFNAR2, IKBKB, IPO9, JOSD2, KANSL3, KCTD20, KLC2, LMF1, LPCAT1, LUC7L, LY6E, MARK4, MGA, MILR1, MOB3C, MPZL1, MSH2, MZT2A, NCBP3, NFATC2IP, NIPBL, NOMO3, NPLOC4, ORC2, OTUD5, P3H1, PAM16, PC, PCIF1, PDE4DIP, PDIA3, PLAGL2, PLK4, PLXNA1, POFUT4, PPP1R3E, PRDM15, PTGS2, PTK2, R3HDM1, RAB11FIP3, RALGAPA1, RALGAPA2, REV1, RFC1, RIMKLB, RIOK2, RNF44, RPUSD4, RRP36, SCAF4, SEMA6B, SIK2, SLC10A3, SLC9A1, SMYD2, STX8, SUOX, TAF8, TBX19, TEFM, TLR1, TMCC1, TNKS, TP53BP1, TPGS2, TPR, TTC28, UBA6, UBL7, UBOX5, VCPIP1, WDR24, XPO7, XXYLT1, YY1AP1, ZC3H6, ZFC3H1, ZMYM4, ZNF143, ZNF234, ZNF275, ZNF776

Column: GLIA-74-0-s003.xlsx-TABLE_S7-Unnamed_14
Genes (157): ABCD1, ACER3, ACVR1, ADPRH, ALOX5AP, ANKRD9, AP1S2, APBB2, ARL5B, ARRB2, ATG4C, ATP2C1, ATP6V0B, B3GNT2, BNIP3L, BRI3, BRK1, BUD13, CCDC28A, CCDC92, CCT5, CD53, CD81, CDC42SE2, CDK19, CFL2, CHMP3, COMMD7, COPA, CPNE8, CRYZ, CST3, DCAF12, DEDD, DGCR2, DHX57, DUSP10, ENO2, ENO3, EVA1B, FBXO7, FERRY3, FHIP2A, FKBP8, GNA13, GNAQ, GPANK1, GPR146, GSKIP, HCFC1R1, HSBP1, HSD17B14, IFFO1, IL13RA1, IMPDH1, ITM2B, ITPRIPL2, KCNMA1, KDM4A, KDM7A, KLF11, LDHA, LMF2, LNPEP, MAN1C1, MAP2K5, MARF1, ME2, MLLT10, MOB3B, MOSMO, MSRB1, MTMR12, MTMR6, NAPRT, NEK4, NPC1, NPC2, NUDT3, OAT, OAZ1, OLFML3, PAFAH2, PARVG, PCTP, PDP1, PGAP3, PGRMC1, PHYH, PIK3C2B, PIK3R1, PIM1, PLAU, PLBD2, PLOD3, PLXNA2, POFUT3, PROS1, PSMC2, PTPDC1, PUM2, PYGO2, RABIF, RBMS1, RCBTB2, RNASE6, RNF38, ROCK2, RPP25, SAMM50, SCAND1, SCN1B, SERAC1, SGPL1, SHB, SKP1, SLC11A2, SLC46A3, SLC4A11, SLC6A8, SNX11, SNX21, SNX24, SNX30, SP3, SPRING1, ST3GAL6, STRN, SUDS3, SUMO3, TBL1X, TFPI, TGIF1, TINF2, TLR5, TMEM219, TMEM59, TMEM60, TMEM62, TNFRSF8, TNKS2, TPBGL, TRIM23, TTC7A, UBXN7, UGCG, UNC119, USP33, USP9X, USP9Y, WWP1, YTHDF3, ZNF532, ZNF549, ZNF585B, ZNF616, ZNF638

Column: GLIA-74-0-s003.xlsx-TABLE_S7-Unnamed_15
Genes (159): AAR2, AGK, AHDC1, AIFM1, AKNA, AP3D1, ARF1, ARHGAP17, ARHGAP6, ARID1B, ASB13, ATAD2, ATAD3A, ATXN7L3B, BAG3, BLTP3A, BPTF, BRD4, BRD9, C1QB, CDK16, CDS1, CEP85, CLSPN, CNP, CRELD1, DBF4B, DDX11, DDX56, DHX8, DNAJC14, DNAJC17, EIF3G, EIF4ENIF1, EIF4G1, ELAC2, FAM193A, FAM234A, FAM32A, FHIP1B, FOXRED1, FXYD5, GCN1, GET3, GFOD2, GOLGA3, GTF3C1, HAUS5, HELLS, HMGCL, HSH2D, IL10RB, KAT6A, KATNB1, KDM3B, KHSRP, KIF14, KIF15, KIF23, KIF24, LASP1, LPCAT4, LRBA, LRRC41, MAP3K21, MAP4, MAP7D3, MCM5, MEAK7, MEN1, MLX, MORF4L2, MPRIP, MRPS18A, MYH9, NAA10, NAA40, NACA, NCAPD3, NFRKB, NMT1, NR2C1, NRBF2, NSDHL, NUDT16, ODF2, OFD1, OPTN, P4HTM, PACC1, PARP1, PCNT, PDAP1, PDIA4, PHRF1, PIGC, PRKCSH, PRPF31, PSMD2, QRICH1, RABL2B, RAVER1, RBM10, RECQL4, REXO1, RNF168, RPL28, RPTOR, RRBP1, SCIMP, SEC13, SETD7, SEZ6L2, SF3A2, SLC25A39, SLC31A1, SLC38A1, SLC39A7, SMC1A, SND1, STK39, STX12, SUPT7L, TCHP, TCOF1, TDP1, TEDC1, TKT, TNRC6C, TOGARAM1, TOP3A, TOX4, TRIM54, TRMT2A, TSHZ1, TUBB, TYMS, U2AF2, UBE2S, UBQLN4, UCP2, WDR45, WDR77, WFS1, XRCC3, XRCC6, XRRA1, YKT6, ZBTB39, ZC3H13, ZFAT, ZFP41, ZNF3, ZNF337, ZNF341, ZNF362, ZNF609, ZNF683, ZSCAN20

Column: GLIA-74-0-s003.xlsx-TABLE_S7-Unnamed_16
Genes (183): ADSS2, ALDOA, AMZ2, ANO8, AP5S1, ARL13B, ATF7IP, ATG2B, ATG9A, ATRX, B2M, BATF, BBX, BCL2L11, BTF3L4, C1GALT1, C1RL, CACYBP, CAPZB, CARD19, CBX8, CCNE1, CEP135, CEP57, CHMP4B, CLEC16A, CLIC2, CNIH4, CPSF2, CRBN, CYRIB, CYSTM1, DCTN6, DRG2, DSTYK, DYNC2H1, DZIP1L, ELK1, ENPP4, ENY2, EXO5, FAAP100, FAAP20, FAM114A2, FAM174C, FCSK, FNBP4, FOSL1, FTO, FTSJ3, FUCA2, GABARAP, GBP3, GIMAP8, GNAI3, GNL1, GNPTG, GOPC, H1-0, HELB, HMGCR, HMGCS1, IFT52, IFT57, IL4I1, IPO8, ISG20L2, JMJD8, KAT2A, KAT5, KATNA1, KLC1, KYAT3, LCP2, LRIG2, LRP10, LSM3, LTO1, MAD2L1BP, MAPK6, MARK3, MBOAT2, MCRIP1, MED27, MGST2, MICU1, MIDN, MORC3, MRPL33, MTA1, NBL1, NF1, NHLRC2, NIPSNAP1, NPIPB5, NUDCD2, NUFIP2, NUP133, NXPE3, PCF11, PCSK5, PDCD1LG2, PDZD8, PEX5, PI4K2B, PIAS1, PIGN, PLEKHA7, PNPLA2, POLR1F, PPP1R10, PPP1R12C, PRPSAP1, PTAFR, PTGES3, RAB12, RAB21, RAB28, RAD52, RBBP5, RBM14, RFX2, RNASE2, RNASEH2B, RNASEL, RNF122, RPAP1, RPS7, RUSC1, S1PR2, SCLY, SERPINH1, SGO2, SH3BP1, SLC25A25, SLC35B2, SLC50A1, SLC9A8, SMIM3, SPAST, SREBF1, SREBF2, SSR2, STARD10, STK36, STYXL1, SUN2, TAF2, TBC1D22B, TFAP4, THAP7, THOC1, TPRN, TRA2A, TSEN54, TSG101, TSLIG3C, TTC1, TTC13, TTC17, TXNL1, TYW2, UBALD2, UHRF2, UQCR11, VPS37B, VPS37C, WDR55, WHR1, YARS1, ZBTB48, ZBTB9, ZFPM1, ZNF430, ZNF471, ZNF493, ZNF585A, ZNF606, ZNF714, ZNF784, ZNF800, ZNF81, ZNF93

Column: GLIA-74-0-s003.xlsx-TABLE_S7-Unnamed_17
Genes (178): ACAD8, ADI1, AFTPH, ANK2, APC, ARL1, ARL6IP1, ARMC8, ARV1, ATF7, ATG12, ATG5, ATP6V0E1, ATP6V1D, ATP6V1E2, ATP7A, ATXN7L3, BIRC2, BRWD1, C1D, C3orf38, C6orf47, CALU, CAPN7, CCDC91, CCNYL1, CD46, CDC5L, CDK14, CDK5RAP2, CLDND1, CLEC2D, CLK1, CNOT8, COP1, CPTP, CXorf38, CYBB, CYP51A1, CYTL1, DCTN4, DCUN1D1, DDX3Y, DICER1, DRAM2, DUSP12, ECHDC1, EVI2A, EVI5, FAM110A, FAM219A, FAM220A, FASTKD5, FBXL3, FBXO3, FBXO42, FEZ2, GABPA, GALNT11, GASK1B, GOLM2, GPATCH2L, GPCPD1, GPX3, GRPEL2, GUF1, HACD3, HAGHL, HERC4, HHAT, HIPK3, HVCN1, IRF5, IVNS1ABP, KCNC4, KCP, KLHL2, KLHL24, KLHL28, LACTB, LAMTOR3, LIMS1, LITAF, LPXN, MACROH2A1, ME1, MED13, MED13L, MICU2, MOSPD2, MRPL11, MTIF2, MYLIP, NAA30, NBEA, NECAP1, NIPAL2, NRDC, NTAQ1, NXT2, OPN3, PDE3B, PEDS1, PIR, PLEKHF2, PLPBP, POGK, POLI, PPME1, PPP4R1, PPP6C, PRCP, PTGR1, PTS, RAB1A, RAB22A, RAPGEF6, RGS10, RHOT1, RIF1, RIMOC1, RNF146, RSPRY1, RTN2, RYK, SARAF, SCFD1, SENP6, SERINC5, SHOC2, SIRT5, SKIC8, SKIL, SLC25A30, SLC39A11, SLC5A3, SMAP1, SMIM29, SMUG1, SNRNP48, SPG21, SPTLC1, STARD4, STRBP, SULF2, SYPL1, TASOR, TBC1D5, TMBIM6, TMEM183A, TMEM209, TMEM254, TMEM41B, TMEM65, TNFRSF12A, TNS1, TOLLIP, TOR1A, TPST2, TRIM4, TRIM68, TRPM7, UNC119B, UTY, VAPB, YWHAH, ZCCHC7, ZKSCAN2, ZNF106, ZNF134, ZNF140, ZNF267, ZNF280D, ZNF329, ZNF577, ZNF623, ZNF628, ZNF672

Column: GLIA-74-0-s003.xlsx-TABLE_S7-Unnamed_18
Genes (695): ABCB10, ABCF1, ABHD13, ABI2, ABL1, ABTB1, ABTB3, ACACB, ACOT1, ACOT9, ACP5, ACTN4, ACTR10, ACTR6, ACTR8, ADAMTS2, ADAR, ADGRE1, ADPGK, AHCYL2, AK3, AKAP10, AKAP7, AKR1B1, ALYREF, ANAPC15, ANK3, ANKRD36, ANO10, APBB3, APOBR, AQR, ARF5, ARHGAP18, ARHGAP32, ARHGAP45, ARHGEF12, ARHGEF9, ARL2, ARPC3, ASB8, ASPSCR1, ATAD1, ATF3, ATL2, ATMIN, ATOSA, ATP2A3, ATP2B4, ATP6AP1, ATXN7, BACE1, BBIP1, BBS2, BCAT1, BCL2A1, BDH1, BDH2, BDP1, BET1L, BICRA, BLMH, BRMS1, BROX, BTBD6, BTN3A1, C11orf68, C1orf174, CABLES2, CACTIN, CAD, CAPNS1, CASP4, CAT, CBLB, CBX1, CCDC137, CCDC14, CCDC170, CCDC71, CCL22, CCNH, CCSAP, CD164, CD55, CDAN1, CDC42EP3, CDKAL1, CEP128, CEP152, CEP78, CEP85L, CERS4, CERS5, CES2, CES4A, CETN2, CHAF1A, CHCHD5, CHERP, CHRNE, CISD1, CISD2, CLASP2, CLEC7A, CLK4, CLPP, CLPTM1L, CMTM3, CNOT3, CNOT4, COMMD10, COMT, COPRS, COPS7B, COQ2, CORO7, COX6B1, CPLANE1, CRACR2B, CREG1, CSAD, CSNK2A2, CTNS, CTPS1, CTSF, CTSO, CTTNBP2NL, DAP, DAXX, DAZAP1, DCAF11, DCAKD, DDAH2, DDX18, DDX21, DDX49, DENND11, DGLUCY, DHRS13, DHRS7B, DHX33, DIP2B, DIS3L, DMAC1, DNAAF5, DNAJB9, DOCK7, DPP4, DPYD, DRC9, DSN1, DSP, DTWD2, DUSP1, DUSP5, DUSP6, DUT, EBAG9, EDEM2, EFNB1, EGLN1, EHBP1, EIF2B3, EIF4B, ELMOD2, ELP2, ELP5, EMC10, EML4, ENC1, ENTPD5, EPM2AIP1, ETS2, EXOSC1, EZH2, FAM110B, FAM114A1, FAM204A, FAM219B, FANCI, FARP1, FARSB, FASTK, FBXO8, FBXO9, FCF1, FGD2, FOCAD, FOXJ3, FPGS, FTL, FUBP1, FUT8, FZD1, GAL, GATAD1, GBP2, GCC1, GCH1, GCLC, GCLM, GDI1, GEMIN5, GJD3, GLCE, GLIPR2, GLO1, GLUL, GMEB2, GNG5, GOLGB1, GON4L, GON7, GORAB, GORASP2, GOT2, GPR107, GPR155, GPR82, GRIPAP1, GSDMD, GSE1, GSTP1, GTPBP2, GTPBP3, GUCD1, GYPC, GYS1, H1-10, H2AZ1, HAUS2, HDGFL3, HELZ, HELZ2, HERC5, HIBADH, HINT1, HK3, HLA-DQA1, HLA-E, HMGB1, HMGB2, HNRNPH1, ICA1, IDH2, IDH3B, IDUA, IFI27L2, IFIT5, IFITM2, IFT27, IL15, IL21R, IL4R, INAFM2, INSIG2, IPO11, IRAK2, IRAK4, IRF2, IRF3, ITGB8, ITPK1, ITPRID2, ITSN1, JAZF1, JMJD6, KDM2A, KDM2B, KIAA1671, KIF3B, KMT2B, KNOP1, KNTC1, KRAS, L3MBTL2, LARP1, LAT2, LDB1, LEPROTL1, LETM1, LGALS3, LLGL1, LLGL2, LLPH, LMBRD2, LMNB2, LNPK, LNX2, LONP1, LPAR3, LPAR6, LRFN3, LRFN4, LRRC28, LRRC57, LSG1, LSM14A, LTAP1, LUC7L3, LY75, LYPLA2, LYSMD3, LZTR1, MAFG, MALT1, MAN2A1, MANEA, MANEAL, MANF, MAP1LC3A, MAP1S, MAP3K12, MAP3K20, MAP3K8, MAPK13, MBD3, MBOAT1, MBTPS1, MCL1, MCM2, MCM3, MCM6, MCOLN3, MCPH1, MED29, MED8, MEF2D, MEGF6, METTL2B, METTL9, MGRN1, MIER2, MIGA2, MIS12, MITD1, MMP25, MMS19, MOB2, MORF4L1, MPHOSPH6, MRFAP1L1, MRPL20, MRPL30, MRPL35, MRPL37, MRPL40, MRPS18C, MSMO1, MSRA, MT-CO2, MTF2, MTO1, MTPAP, MTRR, MXD1, N4BP2, NAA60, NAPA, NAT9, NBEAL2, NCDN, NCOA6, NCOR1, NDUFA11, NDUFA8, NDUFAF5, NECTIN1, NEDD4L, NEK7, NEU3, NFIX, NICOL1, NIN, NINL, NIT2, NLRC3, NLRP2, NOAZFP, NOP53, NOP56, NPAT, NPRL3, NSFL1C, NSMCE3, NSRP1, NUDCD3, NUP155, NUP62, OAS1, OBI1, OGFOD1, OXR1, P2RY1, PA2G4, PABPC4, PAFAH1B1, PAG1, PAK2, PALD1, PAN2, PAN3, PATZ1, PBRM1, PCDHGC3, PCGF5, PCYOX1L, PCYT1A, PDCD11, PDCD7, PDE1B, PDGFA, PDLIM2, PDPR, PDS5B, PGS1, PHF11, PHF3, PHGDH, PHLDA1, PIAS3, PIAS4, PICALM, PIGK, PIH1D1, PIWIL4, PKN2, PLPP3, PLS3, PLTP, POGLUT3, POLR2F, POMT2, PPDPF, PPIG, PPIP5K1, PPM1K, PPP1R1A, PPP1R2, PPP5C, PRKAA1, PRKAB2, PRKRIP1, PRMT9, PRR14, PRRC2C, PRXL2C, PSAP, PSMC1, PSMC6, PSMD7, PSPH, PTGER4, RAB29, RALGDS, RANBP6, RAPGEF2, RBBP7, RBL2, RBM47, RBM6, RBMXL1, RCN3, REEP5, RER1, REXO4, RFX5, RGS14, RHOC, RMC1, RNASET2, RNF103, RNF145, RNF187, RNF34, RNFT1, RNGTT, RORA, RPL10, RPL12, RPL14, RPL26L1, RPL27A, RPL36, RPS21, RPS27L, RPS4X, RPS6KA1, RPUSD3, RRP15, RSF1, RSL1D1, RTN4, RUSF1, S100PBP, SAMD8, SAMD9, SAMD9L, SCFD2, SCNM1, SCPEP1, SDC4, SDCBP, SDF2, SEC23B, SEC23IP, SEC24B, SEC24D, SELENON, SELPLG, SENP5, SERF2, SERTAD2, SH2D2A, SIAH1, SIGLEC9, SIGMAR1, SIRT7, SKP2, SLAMF8, SLC44A2, SLC5A6, SLC71A2, SLC7A6, SLC8B1, SLCO3A1, SMARCA5, SMC4, SMPDL3A, SMURF2, SMYD5, SNRNP200, SNRNP35, SNRPB, SNX1, SNX13, SNX27, SNX9, SPATA33, SPCS3, SPOP, SPTBN1, SPTY2D1, SRP14, SRXN1, SSH2, ST18, STRADB, STS, SUCLA2, SUCO, SUZ12, SVIL, SYMPK, SYT11, SZT2, TANGO2, TAP1, TARBP1, TASL, TBC1D10B, TBC1D22A, TBCC, TBCEL, TBCK, TBK1, TCEA2, TCF20, TCF4, TCTN2, TDP2, TECR, TENT5A, TET2, TEX264, TFB1M, TFDP1, TFDP2, TGFB1, THADA, THBS3, THOC2, TIFA, TIMM21, TIPE2, TJAP1, TLE5, TMCC3, TMED3, TMEM109, TMEM120B, TMEM131, TMEM163, TMEM185B, TMEM186, TMEM53, TMSB4X, TNFSF8, TNRC6A, TRAF1, TRAFD1, TRAM2, TRAPPC1, TRAPPC11, TRIM22, TRIM56, TRIT1, TRMT44, TRRAP, TTC34, TTPAL, TUBB4B, TUSC2, TXNRD2, U2SURP, UACA, UBE2E1, UBE2M, UBE2Q1, UBE3A, UBE3B, UBIAD1, UBQLN1, UBTF, UEVLD, UFM1, ULK2, ULK3, UPF3A, URB1, USP16, USP40, UTP18, UTP3, UTP4, VAPA, VAV1, VCF1, VCP, VDAC2, VILL, VIPAS39, VMP1, VPS26A, VPS35, VPS36, VPS52, VSIG4, WARS1, WASHC3, WDFY2, WDFY4, WDR59, WIPI2, WSB2, XIAP, XPA, XPO1, YIPF2, YOD1, YPEL2, ZBTB21, ZBTB25, ZBTB45, ZBTB5, ZDHHC12, ZDHHC18, ZFP64, ZHX3, ZMYM2, ZNF121, ZNF136, ZNF200, ZNF213, ZNF260, ZNF319, ZNF398, ZNF445, ZNF469, ZNF500, ZNF527, ZNF544, ZNF611, ZNF629, ZNF671, ZNF692, ZNF768, ZNF777, ZNF841, ZNF846, ZNF891, ZWILCH, ZWINT, ZYX
